Paper: PMC12054253 (part 1 of 3)
Source: Rummagene, which extracts columns of genes from supplementary tables. Genes are given as human symbols even where the study used another organism, and not in the table's order.

Column: Table1.xlsx-Sheet1-Gene_Symbol
Genes (48): ACTL8, ALG10B, AMER3, APEX2, C1QB, CCT2, COPA, GARIN3, GPT2, GPX8, HINFP, ISCU, ITGA3, KDM2A, KLC4, KLHL14, KRTAP4-4, MAD2L1, MLST8, MRPL41, NARS1, NEUROD2, PCF11, PHB2, PIGW, PNN, PRPF19, PSTPIP1, PTPRT, RALB, RAN, RBM39, RBM8A, RDM1, RIMBP2, RLIG1, SLC45A2, SPC24, TICAM1, TLR3, TMEM230, TRIR, TSC22D1, TXNL4A, UNC93B1, VTN, WTIP, ZNF552

Column: Table2.xlsx-Innate_immune_factors-Genes
Genes (39): APOBEC3G, CEBPD, CXCR4, DUSP10, ELP2, GBP2, GJA1, GLRX, HDAC1, HNRNPL, IFI27, IFIH1, IFIT3, IL32, IRF7, ISG15, LTBR, MFF, MST1R, MX1, MX2, OAS1, OAS2, OTUD7B, PCBP2, PLTP, RIGI, SIVA1, SPHK1, STAT1, STAT2, THBS1, TNFAIP3, TNFRSF12A, TRAF5, TRIB3, TRIM14, TRIM27, TYK2

Column: Table3.xlsx-Overlapping_hits-gene
Genes (1020): AASS, ABAT, ABCA12, ABCB6, ABCB8, ABCC3, ABHD14B, ABL2, ABRAXAS1, ACACA, ACAD9, ACADS, ACADVL, ACBD4, ACCS, ACE2, ACRBP, ACSF2, ACSF3, ACTBL2, ACTR1B, ACTR3B, ACTR3C, ACVRL1, ACY1, ACY3, ADAM21, ADAMTS1, ADAMTS13, ADAMTS5, ADAMTS6, ADAMTSL1, ADCK5, ADCY10, ADM2, AGA, AGFG2, AGR2, AHCYL1, AK3, AK5, AK7, AK8, ALDH1A1, ALDH3A1, ALDH3A2, ALDH3B1, ALDH7A1, ALDH8A1, ALPI, AMBP, AMZ1, ANAPC4, ANGPT4, ANK3, ANKMY1, ANKRD16, ANKRD6, ANPEP, ANXA4, ANXA8, ANXA8L1, ANXA9, AOC2, AOC3, APC2, APEH, APLF, APOBEC3F, APOBEC3G, APOH, APOLD1, APOM, APOO, AQP1, AQP6, AREG, ARHGAP11A-SCG5, ARHGEF40, ARRDC3, ARSG, ASAH2, ASAP3, ASB12, ASB9, ASF1B, ASL, ASNS, ATF3, ATF4, ATG16L2, ATP6V0D2, ATP9A, ATR, AUTS2, AVPI1, AZIN2, B3GALT2, B4GALNT2, B9D1, BACH2, BBIP1, BCHE, BCL2L14, BDNF, BEST1, BFSP1, BLTP2, BMPR2, BSN, BST2, BTBD19, C10orf143, C11orf16, C13orf46, C15orf40, C15orf62, C17orf107, C1QTNF2, C1RL, C20orf204, C22orf23, C2CD4A, C2orf92, C3, C4A, C4B, C4BPA, C4orf54, C5, C9orf43, CABCOCO1, CACNA1D, CACNA1H, CACNB1, CALCOCO1, CAMK4, CARF, CARMIL2, CASTOR2, CBR4, CBY1, CCDC102B, CCDC122, CCDC125, CCDC13, CCDC18, CCDC190, CCDC191, CCDC22, CCDC61, CCDC7, CCDC87, CCDC92, CCL27, CCN4, CCND2, CCNH, CCS, CCT6B, CD180, CD24, CD38, CD55, CD74, CDC45, CDH1, CDH3, CDH4, CEBPG, CENPI, CEP295NL, CERS4, CERS5, CFAP184, CFAP251, CFAP263, CFAP300, CFAP43, CFB, CFH, CFI, CFTR, CHAC1, CHRNA1, CHRNA10, CHURC1, CHURC1-FNTB, CLCA2, CLCN2, CLDN15, CLDN2, CLHC1, CLIC5, CLIP4, CLK4, CLMB, CLMP, CLSTN3, CLTCL1, CLYBL, CNGA1, CNNM1, CNTD1, CNTNAP1, COL14A1, COL26A1, COL4A3, COL4A6, COLEC12, COQ6, CORO1A, CORO2B, COXFA4L2, COXFA4L3, CPA1, CPM, CRCP, CREBRF, CRIPT, CRMP1, CRYBG2, CRYL1, CSGALNACT1, CSTPP1, CTC1, CTHRC1, CTSF, CTSK, CTSO, CXCL1, CYP1A1, CYP39A1, CYP4V2, CYP4X1, DACT1, DACT2, DALRD3, DBNL, DCAF11, DCAF4L1, DCAF6, DCAKD, DDIT3, DDO, DDR2, DDX60, DECR1, DENND2A, DENND6B, DGKA, DGKG, DHFR2, DHRS12, DHRS3, DHTKD1, DIRAS3, DKK1, DLX3, DMAC2L, DMC1, DNAAF5, DNAH12, DNAH5, DNAI4, DNAJC10, DOC2B, DRC10, DRP2, DUSP1, DUSP10, DUSP8, DYNC1I1, DYNC2H1, DYNC2I1, DZIP3, ECM2, EEF2K, EFCAB13, EFCAB5, EFHC1, EFR3B, EHF, ELOVL2, EMID1, EML2, EML3, EMP1, ENHO, ENOSF1, ENOX2, ENTREP1, EPS8L2, EREG, ERMAP, ERMARD, ERVV-2, ESAM, EVI5, EZH2, F2, FABP3, FAH, FAHD2B, FAM120B, FAM120C, FAM124A, FAM167B, FAM186B, FAM221A, FAM24B, FAM86B1, FAM86B2, FAN1, FANCI, FANK1, FAR2, FBLL1, FBLN5, FBLN7, FBXL4, FBXL6, FBXO15, FBXO36, FBXO4, FBXW10B, FDXR, FGF1, FGF21, FGFBP1, FGFR3, FGL1, FIBP, FKBP1A, FLOT2, FLT3, FLVCR1, FMO3, FMO4, FNDC5, FOLR1, FOSB, FOXO3B, FOXRED1, FSIP1, G0S2, GABPB2, GADL1, GAL, GALNS, GALT, GARIN5A, GARNL3, GATA3, GATAD2B, GDF15, GDPGP1, GGCX, GGT5, GJA3, GJB3, GJB4, GLB1L, GLIS1, GLS2, GNG7, GOLGA8K, GPC6, GPHN, GPR137C, GPR143, GPR156, GPX2, GRAMD2A, GRAMD2B, GREB1, GRID2IP, GRIK4, GSAP, GSG1, GSS, GSTA4, GSTCD, GSX2, GTF2I, GUCY1A1, GVQW3, GYS1, H2AC6, H2BC4, H6PD, HACD1, HACL1, HADH, HAVCR1, HBEGF, HDAC3, HDAC6, HEMK1, HERC3, HES2, HEXA, HGD, HGSNAT, HIF1AN, HLF, HMGCL, HPGD, HSBP1L1, HSD17B7, HSD17B8, HSDL2, HSPB6, HSPG2, HTR1F, HTRA1, HUWE1, HYAL3, IDH2, IDNK, IER5L, IFNAR2, IFT140, IFT172, IFT70A, IFT70B, IFT88, IGF2BP3, IGFL1, IGSF9, IL11RA, IL20RA, IL20RB, IL24, IL7R, IL9R, ILK, IMPA2, IMPACT, INHBA, INHBE, INPP5D, INTS3, INTS6L, IPO9, IQCH, IQCK, IQGAP3, IRAG1, ISL2, ITGA2B, ITGAX, ITPR2, JAK3, JAKMIP2, JAM3, KANK2, KAT2B, KCNH1, KCNIP1, KCNJ14, KCNJ2, KCNRG, KCNS1, KCTD8, KDM4D, KIAA0319, KIAA0825, KIF12, KIF21B, KIF2A, KLF15, KLF4, KLF8, KLHDC7B, KLHL22, KLHL38, KRT14, KRT16, KRT17, KRT34, KRT86, KRT9, KYAT3, LAD1, LAMA1, LAMB3, LAS1L, LAT, LCP1, LDHD, LEKR1, LGALS9C, LGMN, LGSN, LHPP, LIAT1, LIG3, LIN7B, LINC02798, LIPG, LLGL1, LMOD1, LOC102724200, LOC122526780, LPAR5, LPCAT3, LRBA, LRFN4, LRP4, LRRC37A3, LRRC45, LRRC46, LRRK1, LUZP2, LY6G6C, LYNX1, LYPD3, LYPD6, MACROD1, MAFF, MAFK, MAN2C1, MAP1LC3A, MAP2, MAP3K6, MAP6, MCCC2, MCMDC2, MDFI, MDH1B, ME2, MECR, MED12, MEGF6, METAP1D, MICAL1, MIPEP, MLLT11, MLXIPL, MMRN2, MOCOS, MORN1, MORN3, MPI, MRC2, MROH1, MROH8, MRPL16, MRPS31, MST1R, MTG1, MTM1, MTMR10, MTOR, MTR, MUC5AC, MUC5B, MUSK, MYL5, MYLK, MYLK2, MYLK4, MYO16, MYO19, MYO1C, MYO1G, MYO9B, MYOF, MYOZ1, NAA40, NAGK, NBAS, NBEAL2, NCAPG, NCBP1, NCF2, NDC1, NDRG1, NDUFS1, NECAB3, NEK1, NEK8, NELFCD, NEMP2, NETO1, NEURL1, NEURL1B, NEURL3, NFATC1, NGFR, NGLY1, NIT2, NLGN3, NME1-NME2, NMNAT1, NMRAL1, NMRK1, NPHP4, NPIPA7, NPPB, NPTXR, NR1D1, NR4A3, NREP, NSUN2, NT5M, NUDT7, NUDT8, NUPR1, NXNL2, ODAD4, ODC1, OOEP, OPLAH, OR2A7, ORC2, OSBP2, OSGEP, OSGIN1, OVGP1, P2RY6, P4HA3, PAAF1, PADI2, PADI3, PANK2, PAQR5, PAQR8, PAX9, PC, PCCA, PCDH1, PCDHGA2, PCDHGA8, PCSK6, PCYOX1L, PCYT2, PDE3A, PDE6B, PDRG1, PER2, PEX1, PEX11G, PFN4, PGBD4, PGGHG, PGLS, PGM3, PGS1, PHGDH, PHKA2, PHKB, PHKG1, PHOSPHO1, PHOSPHO2, PHYHD1, PIGM, PIGN, PIGQ, PIGV, PIGZ, PIH1D2, PIK3R3, PIP5KL1, PIR, PITPNC1, PITPNM1, PITX1, PKD2, PKNOX2, PLA2G7, PLAAT2, PLAC8L1, PLCD4, PLCH1, PLD2, PLD5, PLD6, PLEKHH1, PLGRKT, PLTP, PLXNA3, PMAIP1, PNMA6A, PNMA8A, POLA1, POLE2, PPM1E, PPM1L, PPM1M, PPP1R14D, PPP1R15A, PPP6R2, PRG2, PRKAB1, PRKDC, PRODH, PRPF39, PRR15L, PRR16, PSKH1, PTBP2, PTPN9, PTPRC, PTPRR, PVR, PYCR3, PYGM, QARS1, QPCTL, QRICH2, R3HDM2, RAB26, RAB37, RAB3D, RAB3IL1, RAB6B, RAB9B, RABGAP1L, RAD9B, RAET1E, RAET1G, RALGAPA2, RALGAPB, RAMP1, RAPGEFL1, RASAL1, RASGRP4, RASSF1, RASSF10, RBKS, RBM39, REC8, RECK, RECQL5, REPS1, RETSAT, RGCC, RGS7, RHBDL2, RHBDL3, RHEX, RHPN1, RIBC1, RIPOR3, RNASEH2A, RNF157, ROBO2, RPGRIP1, RPS6KB2, RPS6KL1, RRAGB, RRH, RRP8, RSKR, RSPH1, RSRP1, RTKN, RTTN, RUNX1, RUSF1, RWDD2B, S100P, SACK1A, SACK1G, SAMD15, SARDH, SBK3, SCFD2, SCIN, SCN8A, SCNN1A, SDAD1, SDR16C5, SDSL, SEC14L5, SEC16A, SEC31B, SELENBP1, SEMA4A, SEMA4G, SEPTIN14, SEPTIN4, SERHL2, SERPINB7, SESN1, SETD4, SFI1, SFXN2, SGIP1, SGK1, SGK2, SHC3, SHE, SHLD2, SIK1, SIRT5, SKIC2, SKIDA1, SLC12A9, SLC16A14, SLC16A6, SLC18A3, SLC1A1, SLC22A4, SLC22A5, SLC23A1, SLC25A10, SLC25A16, SLC25A21, SLC25A23, SLC26A4, SLC27A1, SLC29A2, SLC2A10, SLC30A2, SLC35F3, SLC37A4, SLC38A6, SLC3A2, SLC4A7, SLC67A1, SLC6A6, SLC6A9, SLC7A5, SLCO2B1, SLF1, SLFN5, SLIT3, SLX1A, SLX1B, SMARCA1, SMARCA4, SMCO2, SMIM14, SMIM38, SMIM5, SNURF, SNX13, SNX32, SOCS1, SORCS2, SOX17, SP6, SPA17, SPATA17, SPATA20, SPATA33, SPATA9, SPICE1, SPOCK3, SPX, SREBF2, SRP72, SRR, SSBP2, SSH2, ST3GAL3, ST6GALNAC2, ST6GALNAC3, ST8SIA6, STAT6, STC2, STK31, STK36, STMND1, STOX1, STRA6, STXBP1, STXBP6, SUCLG2, SULT1A1, SULT1A2, SULT1A3, SULT1C4, SULT2B1, SUMO4, SUN3, SURF1, SYCE2, SYN1, SYNC, SZT2, TAF12, TAF8, TANGO6, TARBP1, TARS2, TAS2R20, TASOR, TBC1D31, TBCD, TBCK, TBX2, TCF7, TCIM, TCN2, TDO2, TDP1, TDRD7, TEAD2, TECPR2, TEP1, TESK2, TFCP2, TFF2, TGM1, THBS3, THSD7B, THUMPD2, TIA1, TLCD1, TLCD2, TLL2, TM7SF2, TMCO4, TMCO6, TMEM131, TMEM131L, TMEM144, TMEM169, TMEM187, TMEM218, TMEM229B, TMEM260, TMEM269, TMEM37, TMEM53, TMEM60, TMEM67, TMEM69, TMIE, TMPRSS3, TNFRSF19, TNFSF12-TNFSF13, TNFSF14, TNS1, TOGARAM2, TOM1L2, TOP2A, TOP2B, TOP6BL, TPP1, TRABD2A, TRIB3, TRIM29, TRIM67, TRIML2, TRPM2, TSC22D3, TSGA10, TST, TTC12, TTC32, TTLL1, TXK, TXNDC2, TXNIP, TYMP, UBA5, UBA7, UBE3D, UBE4B, UBXN8, UCP2, UGT2B7, ULBP1, UNC5B, UNC5CL, UPB1, UPP1, USP35, UST, VAMP1, VEGFA, VIPAS39, VLDLR, VWA5B2, VWF, WAS, WASHC4, WDR11, WDR31, WDR59, WIPF3, WNK4, WNT9A, XIRP1, XPC, XYLB, YARS1, YPEL1, YY2, ZBED8, ZC3H12B, ZCCHC18, ZCWPW1, ZDHHC11, ZDHHC2, ZFP92, ZGLP1, ZIK1, ZNF208, ZNF251, ZNF365, ZNF418, ZNF425, ZNF43, ZNF433, ZNF442, ZNF487, ZNF501, ZNF514, ZNF550, ZNF560, ZNF625, ZNF677, ZNF837, ZNF844

Column: Table3.xlsx-Overlapping_hits-symbol
Genes (1022): AASS, ABAT, ABCA12, ABCB6, ABCB8, ABCC3, ABHD14B, ABL2, ABRAXAS1, ACACA, ACAD9, ACADS, ACADVL, ACBD4, ACCS, ACE2, ACRBP, ACSF2, ACSF3, ACTBL2, ACTR1B, ACTR3B, ACTR3C, ACVRL1, ACY1, ACY3, ADAM21, ADAMTS1, ADAMTS13, ADAMTS5, ADAMTS6, ADAMTSL1, ADCK5, ADCY10, ADM2, AGA, AGFG2, AGR2, AHCYL1, AK3, AK5, AK7, AK8, ALDH1A1, ALDH3A1, ALDH3A2, ALDH3B1, ALDH7A1, ALDH8A1, ALPI, AMBP, AMZ1, ANAPC4, ANGPT4, ANK3, ANKMY1, ANKRD16, ANKRD6, ANPEP, ANXA4, ANXA8, ANXA8L1, ANXA9, AOC2, AOC3, APC2, APEH, APLF, APOBEC3F, APOBEC3G, APOH, APOLD1, APOM, APOO, AQP1, AQP6, AREG, ARHGAP11A-SCG5, ARHGEF40, ARRDC3, ARSG, ASAH2, ASAP3, ASB12, ASB9, ASF1B, ASL, ASNS, ATF3, ATF4, ATG16L2, ATP6V0D2, ATP9A, ATR, AUTS2, AVPI1, AZIN2, B3GALT2, B4GALNT2, B9D1, BACH2, BBIP1, BCHE, BCL2L14, BDNF, BEST1, BFSP1, BLTP2, BMPR2, BSN, BST2, BTBD19, C10orf143, C11orf16, C13orf46, C15orf40, C15orf62, C17orf107, C1QTNF2, C1RL, C20orf204, C22orf23, C2CD4A, C2orf92, C3, C4A, C4B, C4BPA, C4orf54, C5, C9orf43, CABCOCO1, CACNA1D, CACNA1H, CACNB1, CALCOCO1, CAMK4, CARF, CARMIL2, CASTOR2, CBR4, CBY1, CCDC102B, CCDC122, CCDC125, CCDC13, CCDC18, CCDC190, CCDC191, CCDC22, CCDC61, CCDC7, CCDC87, CCDC92, CCL27, CCN4, CCND2, CCNH, CCS, CCT6B, CD180, CD24, CD38, CD55, CD74, CDC45, CDH1, CDH3, CDH4, CEBPG, CENPI, CEP295NL, CERS4, CERS5, CFAP184, CFAP251, CFAP263, CFAP300, CFAP43, CFB, CFH, CFI, CFTR, CHAC1, CHRNA1, CHRNA10, CHURC1, CHURC1-FNTB, CLCA2, CLCN2, CLDN15, CLDN2, CLHC1, CLIC5, CLIP4, CLK4, CLMB, CLMP, CLSTN3, CLTCL1, CLYBL, CNGA1, CNNM1, CNTD1, CNTNAP1, COL14A1, COL26A1, COL4A3, COL4A6, COLEC12, COQ6, CORO1A, CORO2B, COXFA4L2, COXFA4L3, CPA1, CPM, CRCP, CREBRF, CRIPT, CRMP1, CRYBG2, CRYL1, CSGALNACT1, CSTPP1, CTC1, CTHRC1, CTSF, CTSK, CTSO, CXCL1, CYP1A1, CYP39A1, CYP4V2, CYP4X1, DACT1, DACT2, DALRD3, DBNL, DCAF11, DCAF4L1, DCAF6, DCAKD, DDIT3, DDO, DDR2, DDX60, DECR1, DENND2A, DENND6B, DGKA, DGKG, DHFR2, DHRS12, DHRS3, DHTKD1, DIRAS3, DKK1, DLX3, DMAC2L, DMC1, DNAAF5, DNAH12, DNAH5, DNAI4, DNAJC10, DOC2B, DRC10, DRP2, DUSP1, DUSP10, DUSP8, DYNC1I1, DYNC2H1, DYNC2I1, DZIP3, ECM2, EEF2K, EFCAB13, EFCAB5, EFHC1, EFR3B, EHF, ELOVL2, EMID1, EML2, EML3, EMP1, ENHO, ENOSF1, ENOX2, ENTREP1, EPS8L2, EREG, ERMAP, ERMARD, ERVV-2, ESAM, EVI5, EZH2, F2, FABP3, FAH, FAHD2B, FAM120B, FAM120C, FAM124A, FAM167B, FAM186B, FAM221A, FAM24B, FAM86B1, FAM86B2, FAN1, FANCI, FANK1, FAR2, FBLL1, FBLN5, FBLN7, FBXL4, FBXL6, FBXO10, FBXO15, FBXO36, FBXO4, FBXW10B, FDXR, FGF1, FGF21, FGFBP1, FGFR3, FGL1, FIBP, FKBP1A, FLOT2, FLT3, FLVCR1, FMO3, FMO4, FNDC5, FOLR1, FOSB, FOXO3B, FOXRED1, FSIP1, G0S2, GABPB2, GADL1, GAL, GALNS, GALT, GARIN5A, GARNL3, GATA3, GATAD2B, GDF15, GDPGP1, GGCX, GGT5, GJA3, GJB3, GJB4, GLB1L, GLIS1, GLS2, GNG7, GOLGA8K, GPC6, GPHN, GPR137C, GPR143, GPR156, GPX2, GRAMD2A, GRAMD2B, GREB1, GRID2IP, GRIK4, GSAP, GSG1, GSS, GSTA4, GSTCD, GSX2, GTF2I, GUCY1A1, GVQW3, GYS1, H2AC6, H2BC4, H6PD, HACD1, HACL1, HADH, HAVCR1, HBEGF, HDAC3, HDAC6, HEMK1, HERC3, HES2, HEXA, HGD, HGSNAT, HIF1AN, HLF, HMGCL, HPGD, HSBP1L1, HSD17B7, HSD17B8, HSDL2, HSPB6, HSPG2, HTR1F, HTRA1, HUWE1, HYAL3, IDH2, IDNK, IER5L, IFNAR2, IFT140, IFT172, IFT70A, IFT88, IGF2BP3, IGFL1, IGSF9, IL11RA, IL20RA, IL20RB, IL24, IL7R, IL9R, ILK, IMPA2, IMPACT, INHBA, INHBE, INPP5D, INTS3, INTS6L, IPO9, IQCH, IQCK, IQGAP3, IRAG1, ISL2, ITGA2B, ITGAX, ITPR2, JAK3, JAKMIP2, JAM3, KANK2, KAT2B, KCNH1, KCNIP1, KCNJ14, KCNJ2, KCNRG, KCNS1, KCTD8, KDM4D, KIAA0319, KIAA0825, KIF12, KIF21B, KIF2A, KLF15, KLF4, KLF8, KLHDC7B, KLHL22, KLHL38, KRT14, KRT16, KRT17, KRT34, KRT86, KRT9, KYAT3, LAD1, LAMA1, LAMB3, LAS1L, LAT, LCP1, LDHD, LEKR1, LGALS9C, LGMN, LGSN, LHPP, LIAT1, LIG3, LIN7B, LINC02798, LIPG, LLGL1, LMOD1, LOC122526780, LPAR5, LPCAT3, LRBA, LRFN4, LRP4, LRRC37A3, LRRC45, LRRC46, LRRK1, LUZP2, LY6G6C, LYNX1, LYPD3, LYPD6, MACROD1, MAFF, MAFK, MAN2C1, MAP1LC3A, MAP2, MAP3K6, MAP6, MCCC2, MCMDC2, MDFI, MDH1B, ME2, MECR, MED12, MEGF6, METAP1D, MICAL1, MIPEP, MLLT11, MLXIPL, MMRN2, MOCOS, MORN1, MORN3, MPI, MRC2, MROH1, MROH8, MRPL16, MRPS31, MSANTD3-TMEFF1, MST1R, MTG1, MTM1, MTMR10, MTOR, MTR, MUC5AC, MUC5B, MUSK, MYL5, MYLK, MYLK2, MYLK4, MYO16, MYO19, MYO1C, MYO1G, MYO9B, MYOF, MYOZ1, NAA40, NAGK, NBAS, NBEAL2, NCAPG, NCBP1, NCF2, NDC1, NDRG1, NDUFS1, NECAB3, NEK1, NEK8, NELFCD, NEMP2, NETO1, NEURL1, NEURL1B, NEURL3, NFATC1, NGFR, NGLY1, NIT2, NLGN3, NME1-NME2, NMNAT1, NMRAL1, NMRK1, NPHP4, NPIPA7, NPPB, NPTXR, NR1D1, NR4A3, NREP, NSUN2, NT5M, NUDT7, NUDT8, NUPR1, NXNL2, ODAD4, ODC1, OOEP, OPLAH, OR2A7, ORC2, OSBP2, OSGEP, OSGIN1, OVGP1, P2RY6, P4HA3, PAAF1, PADI2, PADI3, PANK2, PAQR5, PAQR8, PAX9, PC, PCCA, PCDH1, PCDHGA2, PCDHGA8, PCSK6, PCYOX1L, PCYT2, PDE3A, PDE6B, PDRG1, PER2, PEX1, PEX11G, PFN4, PGBD4, PGGHG, PGLS, PGM3, PGS1, PHGDH, PHKA2, PHKB, PHKG1, PHOSPHO1, PHOSPHO2, PHYHD1, PIGM, PIGN, PIGQ, PIGV, PIGZ, PIH1D2, PIK3R3, PIP5KL1, PIR, PITPNC1, PITPNM1, PITX1, PKD2, PKNOX2, PLA2G7, PLAAT2, PLAC8L1, PLCD4, PLCH1, PLD2, PLD5, PLD6, PLEKHH1, PLGRKT, PLTP, PLXNA3, PMAIP1, PNMA6A, PNMA8A, POLA1, POLE2, PPM1E, PPM1L, PPM1M, PPP1R14D, PPP1R15A, PPP6R2, PRG2, PRKAB1, PRKDC, PRODH, PRPF39, PRR15L, PRR16, PSKH1, PTBP2, PTGR2, PTPN9, PTPRC, PTPRR, PVR, PYCR3, PYGM, QARS1, QPCTL, QRICH2, R3HDM2, RAB26, RAB37, RAB3D, RAB3IL1, RAB6B, RAB9B, RABGAP1L, RAD9B, RAET1E, RAET1G, RALGAPA2, RALGAPB, RAMP1, RAPGEFL1, RASAL1, RASGRP4, RASSF1, RASSF10, RBKS, RBM39, REC8, RECK, RECQL5, REPS1, RETSAT, RGCC, RGS7, RHBDL2, RHBDL3, RHEX, RHPN1, RIBC1, RIPOR3, RNASEH2A, RNF157, ROBO2, RPGRIP1, RPS6KB2, RPS6KL1, RRAGB, RRH, RRP8, RSKR, RSPH1, RSRP1, RTKN, RTTN, RUNX1, RUSF1, RWDD2B, S100P, SACK1A, SACK1G, SAMD15, SARDH, SBK3, SCFD2, SCIN, SCN8A, SCNN1A, SDAD1, SDR16C5, SDSL, SEC14L5, SEC16A, SEC31B, SELENBP1, SEMA4A, SEMA4G, SEPTIN14, SEPTIN4, SERHL2, SERPINB7, SESN1, SETD4, SFI1, SFXN2, SGIP1, SGK1, SGK2, SHC3, SHE, SHLD2, SIK1, SIRT5, SKIC2, SKIDA1, SLC12A9, SLC16A14, SLC16A6, SLC18A3, SLC1A1, SLC22A4, SLC22A5, SLC23A1, SLC25A10, SLC25A16, SLC25A21, SLC25A23, SLC26A4, SLC27A1, SLC29A2, SLC2A10, SLC30A2, SLC35F3, SLC37A4, SLC38A6, SLC3A2, SLC4A7, SLC67A1, SLC6A6, SLC6A9, SLC7A5, SLCO2B1, SLF1, SLFN5, SLIT3, SLX1A, SLX1B, SMARCA1, SMARCA4, SMCO2, SMIM14, SMIM38, SMIM5, SNURF, SNX13, SNX32, SOCS1, SORCS2, SOX17, SP6, SPA17, SPATA17, SPATA20, SPATA33, SPATA9, SPICE1, SPOCK3, SPX, SREBF2, SRP72, SRR, SSBP2, SSH2, ST3GAL3, ST6GALNAC2, ST6GALNAC3, ST8SIA6, STAT6, STC2, STK31, STK36, STMND1, STOX1, STRA6, STXBP1, STXBP6, SUCLG2, SULT1A1, SULT1A2, SULT1A3, SULT1C4, SULT2B1, SUMO4, SUN3, SURF1, SYCE2, SYN1, SYNC, SZT2, TAF12, TAF8, TANGO6, TARBP1, TARS2, TAS2R20, TASOR, TBC1D31, TBCD, TBCK, TBX2, TCF7, TCIM, TCN2, TDO2, TDP1, TDRD7, TEAD2, TECPR2, TEP1, TESK2, TFCP2, TFF2, TGM1, THBS3, THSD7B, THUMPD2, TIA1, TLCD1, TLCD2, TLL2, TM7SF2, TMCO4, TMCO6, TMEM131, TMEM131L, TMEM144, TMEM169, TMEM187, TMEM218, TMEM229B, TMEM260, TMEM269, TMEM37, TMEM53, TMEM60, TMEM67, TMEM69, TMIE, TMPRSS3, TNFRSF19, TNFSF12-TNFSF13, TNFSF14, TNS1, TOGARAM2, TOM1L2, TOP2A, TOP2B, TOP6BL, TPP1, TRABD2A, TRIB3, TRIM29, TRIM67, TRIML2, TRPM2, TSC22D3, TSGA10, TST, TTC12, TTC32, TTLL1, TXK, TXNDC2, TXNIP, TYMP, UBA5, UBA7, UBE3D, UBE4B, UBXN8, UCP2, UGT2B7, ULBP1, UNC5B, UNC5CL, UPB1, UPP1, USP35, UST, VAMP1, VEGFA, VIPAS39, VLDLR, VWA5B2, VWF, WAS, WASHC4, WDR11, WDR31, WDR59, WIPF3, WNK4, WNT9A, XIRP1, XPC, XYLB, YARS1, YPEL1, YY2, ZBED8, ZC3H12B, ZCCHC18, ZCWPW1, ZDHHC11, ZDHHC2, ZFP92, ZGLP1, ZIK1, ZNF117, ZNF208, ZNF251, ZNF365, ZNF418, ZNF425, ZNF43, ZNF433, ZNF442, ZNF487, ZNF501, ZNF514, ZNF550, ZNF560, ZNF625, ZNF677, ZNF837, ZNF844

Column: Table3.xlsx-Overlapping_hits-alias
Genes (899): AASS, ABAT, ABCA12, ABCB6, ABCB8, ABCC3, ABL2, ABRAXAS1, ACACA, ACAD9, ACADS, ACADVL, ACBD4, ACE2, ACRBP, ACSF2, ACSF3, ACTR1B, ACVRL1, ACY1, ACY3, ADAMTS1, ADAMTS13, ADAMTSL1, ADCK5, ADM2, AGA, AGFG2, AGR2, AHCYL1, AK6, ALDH3A1, ALDH3A2, ALDH7A1, ALDH8A1, AMBP, AMZ1, ANK3, ANKMY1, ANKRD16, ANKRD6, ANPEP, ANXA4, ANXA8, ANXA9, AOC2, AOC3, APC2, APEH, APLF, APOBEC3F, APOBEC3G, APOH, APOLD1, APOM, APOO, AQP1, AQP6, AR, ARHGAP11A-SCG5, ARRDC3, ARSG, ASAH2, ASAP3, ASB12, ASB9, ASF1B, ASL, ASNS, ATF3, ATG16L2, ATP6V0D2, ATP9A, ATR, AUTS2, AVPI1, B3GALT2, B4GALNT2, BACC1, BACH2, BBIP1, BCHE, BCL2L14, BDNF, BEST1, BFSP1, BMPR2, BSN, BST2, BTBD19, C10orf143, C11orf16, C13orf46, C15orf40, C15orf62, C17orf107, C1QTNF2, C1RL, C20orf204, C22orf23, C2CD4A, C2orf92, C3, C4A, C4B, C4orf54, C5, C9orf43, CABCOCO1, CACNA1D, CACNA1H, CALCOCO1, CAPG, CARF, CARMIL2, CASTOR2, CBR4, CBY1, CCDC102B, CCDC122, CCDC125, CCDC13, CCDC18, CCDC190, CCDC191, CCDC22, CCDC61, CCDC7, CCDC87, CCDC92, CCN4, CCND2, CCS, CCT6B, CD180, CD24, CD55, CDC45, CDH1, CDH3, CDH4, CEBPG, CENPI, CERS4, CERS5, CFAP184, CFAP251, CFAP263, CFAP300, CFAP43, CFB, CFH, CFI, CFTR, CHAC1, CHRNA1, CHRNA10, CHURC1, CLCN2, CLDN15, CLDN2, CLHC1, CLIP4, CLK4, CLMB, CLMP, CLP1, CLSTN3, CLTCL1, CLYBL, CNGA1, CNNM1, CNTD1, CNTNAP1, COL14A1, COL26A1, COL4A6, COQ6, CORO1A, CORO2B, COXFA4L2, COXFA4L3, CPA1, CPM, CREBRF, CRIPT, CRMP1, CRYBG2, CSGALNACT1, CSTPP1, CTC1, CTHRC1, CTSF, CTSK, CXCL1, CYP39A1, CYP4V2, CYP4X1, DACT1, DACT2, DALRD3, DCAF11, DCAF4L1, DCAKD, DDIT3, DDO, DDR2, DDX60, DECR1, DENND2A, DENND6B, DGKG, DHFR2, DHRS12, DHRS3, DHTKD1, DIRAS3, DKK1, DLG4, DLX3, DMAC2L, DMC1, DNAAF5, DNAH12, DNAH5, DNAI4, DNAJC10, DOC2B, DUSP1, DUSP10, DUSP8, DYNC1I1, DYNC2H1, DYNC2I1, DZIP3, ECM2, EEF2K, EFCAB13, EFCAB5, EFHC1, EFR3B, EHF, ELOVL2, EMID1, EML2, EML3, EMP1, ENHO, ENOSF1, ENOX2, ENTREP1, EPS8L2, EREG, ERMAP, ERMARD, ERVV-2, ESAM, EVI5, EZH2, F2, FABP3, FAH, FAHD2B, FAM120B, FAM120C, FAM124A, FAM167B, FAM186B, FAM221A, FAM24B, FAM86B1, FAM86B2, FAN1, FANCI, FANK1, FAR2, FBLL1, FBLN5, FBLN7, FBXO10, FBXO15, FBXO36, FBXO4, FBXW10B, FGF1, FGF21, FGFBP1, FGFR3, FGL1, FIBP, FKBP1A, FLOT2, FLT3, FLVCR1, FMO2, FMO3, FNDC5, FNTB, FOXO3B, FOXRED1, FSIP1, G0S2, GABPB2, GAL, GALNS, GALT, GARIN5A, GARNL3, GATA3, GATAD2B, GDF15, GDPGP1, GGCX, GGT5, GJA3, GJB3, GJB4, GLB1L, GLIS1, GNG7, GOLGA8K, GPC6, GPHN, GPR137C, GPR143, GPR156, GPT, GPX2, GRAMD2A, GRAMD2B, GREB1, GRID2IP, GRIK4, GSAP, GSG1, GSS, GSTA4, GSTCD, GSX2, GTF2I, GUCY1A1, GVQW3, GYS1, H2AC6, H6PD, HAVCR1, HBEGF, HDAC3, HDAC6, HEMK1, HERC3, HES2, HEXA, HGD, HGSNAT, HLF, HSBP1L1, HSD17B8, HSDL2, HSPB6, HTRA1, HUWE1, HYAL3, IDH2, IDNK, IER5L, IFNAR2, IFT140, IFT172, IFT70A, IFT70B, IFT88, IGF2BP3, IGFL1, IGSF9, IL11RA, IL20RA, IL20RB, IL24, IL7R, IL9R, ILK, IMPA2, IMPACT, INHBE, INPP5D, INTS3, INTS6L, IPO9, IQCH, IQCK, IQGAP3, IRAG1, ISL2, ITGAX, ITPR2, JAK3, JAKMIP2, KANK2, KAT2B, KCNH1, KCNIP1, KCNJ14, KCNJ2, KCNRG, KCNS1, KCTD8, KDM4D, KIAA0319L, KIAA0825, KIF12, KIF21B, KIF2A, KLF15, KLF4, KLF8, KLHDC7B, KLHL22, KLHL38, KRT14, KRT16, KRT34, KRT9, KYAT3, LAD1, LAMA1, LAMB3, LAS1L, LAT, LCP1, LDHD, LEKR1, LGALS9C, LGMN, LGSN, LHPP, LIN7B, LINC02798, LIPG, LOC122526780, LPAR5, LPCAT3, LRBA, LRFN4, LRP4, LRRC45, LRRC46, LRRK1, LUZP2, LY6G6C, LYNX1, LYPD3, LYPD6, MACROD1, MAFF, MAFK, MAN2C1, MAP1LC3A, MAP3K6, MAP6, MCCC2, MCMDC2, MDFI, MDH1B, ME2, MECR, MED12, MEGF6, MICAL1, MIPEP, MLLT11, MLXIPL, MORN1, MORN3, MPI, MRC2, MROH1, MROH8, MRPL16, MRPS31, MST1R, MTG1, MTM1, MTMR10, MTOR, MTR, MUC5B, MUSK, MYL5, MYLK, MYLK2, MYLK4, MYO16, MYO19, MYO1C, MYO9B, MYOF, NAA40, NAGK, NBEAL2, NCBP1, NCF2, NDRG1, NDUFS1, NECAB3, NEK1, NEK8, NELFCD, NEMP2, NETO1, NEURL1, NEURL3, NFATC1, NGFR, NGLY1, NIT2, NLGN3, NME1-NME2, NMNAT1, NMRAL1, NMRK1, NPHP4, NPIPA8, NPPB, NPTXR, NR1D1, NREP, NSUN2, NT5M, NUDT7, NUDT8, NXNL2, ODAD4, ODC1, OOEP, OR2A7, ORC2, OSBP2, OSGEP, OSGIN1, OVGP1, P2RY6, P4HA3, PAAF1, PADI2, PADI3, PANK2, PAQR5, PAQR8, PAX9, PC, PCCA, PCDH1, PCDHGA2, PCDHGA8, PCSK6, PCYOX1L, PDE3A, PDE6B, PDRG1, PER2, PEX1, PEX11G, PFN4, PGBD4, PGGHG, PGM3, PGS1, PHKA2, PHKB, PHKG1, PHOSPHO1, PHOSPHO2, PHYHD1, PIGM, PIGN, PIGQ, PIGV, PIGZ, PIH1D2, PIP5KL1, PIR, PISD, PITPNC1, PITPNM1, PITX1, PKD2, PKNOX2, PLA2G7, PLAAT2, PLAC8L1, PLCD4, PLD2, PLD5, PLD6, PLEKHH1, PLGRKT, PLTP, PNMA6A, PNMA8A, POLA1, POLE2, PPM1E, PPM1L, PPM1M, PPP1R15A, PPP6R2, PRG2, PRKDC, PRODH, PRPF39, PRR15L, PRR16, PSKH1, PTBP2, PTGR2, PTPN9, PTPRC, PTPRR, PVR, PYCR3, PYGM, QARS1, QPCTL, QRICH2, R3HDM2, RAB26, RAB37, RAB3D, RAB3IL1, RAB6B, RAB9B, RAD9B, RAET1E, RAET1G, RALGAPA2, RALGAPB, RAMP1, RAPGEFL1, RASAL1, RASGRP4, RASSF10, RBKS, RBM39, REC8, RECK, RECQL5, REPS1, RETSAT, RGCC, RGS7, RHBDL2, RHEX, RHPN1, RIPOR3, RNF157, RPGRIP1, RPS6KB2, RPS6KL1, RRAGB, RRH, RRP8, RSKR, RSRP1, RTKN, RUNX1, RUSF1, RWDD2B, S100P, SACK1A, SACK1G, SAMD15, SARDH, SBK3, SCFD2, SCIN, SCN8A, SCNN1A, SDAD1, SDR16C5, SEC14L5, SEC16A, SEC31B, SELENBP1, SEMA4A, SEMA4G, SEPTIN14, SERHL2, SERPINB7, SESN1, SETD4, SFXN2, SGIP1, SGK1, SGK2, SHC3, SHE, SHLD2, SIK1, SIRT5, SKIDA1, SLC12A9, SLC16A14, SLC18A3, SLC1A1, SLC22A4, SLC22A5, SLC23A2, SLC25A10, SLC25A16, SLC25A21, SLC26A4, SLC27A1, SLC29A2, SLC2A10, SLC30A2, SLC35F3, SLC37A4, SLC67A1, SLC6A6, SLC6A9, SLCO2B1, SLF1, SLFN5, SLIT3, SLX1A, SLX1B, SMCO2, SMIM14, SMIM38, SMIM5, SNURF, SNX13, SNX32, SOCS1, SORCS2, SOX17, SP6, SPA17, SPATA17, SPATA20, SPATA33, SPATA9, SPICE1, SPOCK3, SPX, SREBF2, SRP72, SRR, SSBP2, SSH2, ST3GAL3, ST6GALNAC2, ST6GALNAC3, ST8SIA6, STAT6, STC2, STK31, STK36, STMND1, STOX1, STRA6, STXBP1, STXBP6, SUCLG2, SULT1A1, SULT1A2, SULT1A3, SULT1C4, SULT2B1, SUMO4, SUN3, SURF1, SYCE2, SYN1, SYNC, SZT2, TAF12, TANGO6, TARBP1, TARS2, TAS2R20, TASOR, TBC1D31, TBCD, TBCK, TBX2, TCIM, TCN2, TDO2, TDP1, TDRD7, TEAD2, TECPR2, TEP1, TESK2, TFCP2, TFF2, TGM1, THBS3, THSD7B, THUMPD2, TIA1, TLCD1, TLCD2, TLL2, TMCO4, TMCO6, TMEM131, TMEM131L, TMEM144, TMEM169, TMEM187, TMEM218, TMEM229B, TMEM260, TMEM269, TMEM53, TMEM60, TMEM67, TMEM69, TMPRSS3, TNFRSF19, TNFSF12-TNFSF13, TNFSF14, TNS1, TOGARAM2, TOM1L2, TOP2A, TOP2B, TOP6BL, TPP1, TRABD2A, TRIB3, TRIM67, TRIML2, TRPM2, TSGA10, TTC12, TTC32, TTLL1, TXK, TXNDC2, TXNIP, UBA5, UBA7, UBE3D, UBXN8, UCP2, ULBP1, UNC5B, UNC5CL, UPB1, UPP1, USP35, VAMP1, VEGFA, VIPAS39, VLDLR, VWA5B2, VWF, WASHC4, WDR31, WDR59, WIPF3, WNK4, WNT9A, XIRP1, XPC, XYLB, YARS1, YPEL1, YY2, ZBED8, ZC3H12B, ZCCHC18, ZCWPW1, ZDHHC11, ZDHHC2, ZFP92, ZGLP1, ZIK1, ZNF117, ZNF208, ZNF251, ZNF365, ZNF418, ZNF425, ZNF43, ZNF433, ZNF442, ZNF487, ZNF514, ZNF550, ZNF560, ZNF625, ZNF677, ZNF837, ZNF844
